Paper: PMC11196726
Source: Rummagene, which extracts columns of genes from supplementary tables. Genes are given as human symbols even where the study used another organism, and not in the table's order.

Column: 41598_2024_Article_65362.nxml-Table_2-Core_target
Genes (5): CASP3, AKT1, TNF, IL6, RELA
